Paper: PMC3861486
Source: Rummagene, which extracts columns of genes from supplementary tables. Genes are given as human symbols even where the study used another organism, and not in the table's order.

Column: pone.0083322.s004.docx-0-Gene
Caption: databases, neither gene has been linked to heart disease. Of the 52 remaining SNVs (**Table S3**)  SNVs that pass the filtering criterions and match to the autosomal dominant pedigree. (DOCX)  Click here for additional data file
Genes (52): MMP2, ERBB2, SACM1L, NFS1, ADH4, FBXO47, SRSF12, PHLDB1, F2, ANKRD11, KASH5, CHD3, CACNA1D, ARHGAP40, SPPL2C, LONP2, USF2, MYH7B, TM6SF2, ACSF3, PMVK, KIF6, CYB561, ZNF646, TENM4, SLC39A1, L2HGDH, SLC39A7, MVD, MED23, OR7E24, DMBT1, MFSD8, OR11G2, TREH, SPEG, BDH2, TECTA, ANGPTL5, LMNA, ARID2, TSN, MDN1, H2AC15, SRRT, MEP1B, DLK2, ZFHX3, PGM2, KCNH6, FAT3, FAM135A

Column: pone.0083322.s002.docx-0-Gene_name
Caption: Oligonucleotide primers were generated to amplify the fragments of genomic DNA containing identified variants (**Table S1**)  Primer sequences and restriction enzyme (RE) used in the analysis of novel variants. (DOCX)  Click here for additional data file
Genes (5): MMP2, LMNA, ANGPTL5, ZFHX3, MYH7B
